Gene lists read by software from the paper's tables and supplementary files (Rummagene). Names were converted to human gene symbols, whatever the organism studied; row order is not kept.

Genes (10): BAG1, BRCA1, CDC6, CDK2AP1, ERBB3, FUT3, IL11, LCK, RND3, SH3BGR
Column: ott-9-4583.nxml--Official_symbol; ott-9-4583.nxml--Variables
Caption: intricately related to lung cancer proliferation, are known elements of classical oncogenic molecular pathways (**Table 1**)  Algorithm genesBAG1BRCA1CDC6CDK2AP1ERBB3FUT3IL-11LCKRND3SH3BGR

Paper: PMC4966694
